Paper: PMC6944699
Source: Rummagene, which extracts columns of genes from supplementary tables. Genes are given as human symbols even where the study used another organism, and not in the table's order.

Column: 41419_2019_2200_MOESM2_ESM.docx-0-ADAM10
Caption: Gene expression analysis in single cells was measured using the C**1**  Supplementary Table 1
Genes (8): PDGFRB BBC3 BAX FLT1 PROM1 ANKRD1 PTGES2 ME3

Column: 41419_2019_2200_MOESM2_ESM.docx-0-KRT13
Caption: Gene expression analysis in single cells was measured using the C**1**  Supplementary Table 1
Genes (8): BNIP3L VIM MGMT ADCY2 TNFRSF9 MT-CO2 OLIG2 BAK1

Column: 41419_2019_2200_MOESM2_ESM.docx-0-CHI3L1
Caption: Gene expression analysis in single cells was measured using the C**1**  Supplementary Table 1
Genes (8): LEMD1 IGF1 SAP30 DLL3 FAT2 MCL1 CCND2 GAPDH

Column: 41419_2019_2200_MOESM2_ESM.docx-0-RPS4Y1
Caption: Gene expression analysis in single cells was measured using the C**1**  Supplementary Table 1
Genes (8): GFAP HBEGF DDIT3 PDGFRA PRKG1 DDX3Y EMP1 BMPER

Column: 41419_2019_2200_MOESM2_ESM.docx-0-DKK1
Caption: Gene expression analysis in single cells was measured using the C**1**  Supplementary Table 1
Genes (6): SPARC BMPER HPRT1 TNFRSF9 FAT2 MEDAG

Column: 41419_2019_2200_MOESM2_ESM.docx-0-BCL2
Caption: Gene expression analysis in single cells was measured using the C**1**  Supplementary Table 1
Genes (8): VEGFC PRKG1 KLK5 SCN9A RPS28 ABCC3 IER3 ADAM17

Column: 41419_2019_2200_MOESM2_ESM.docx-0-BAG3
Caption: Gene expression analysis in single cells was measured using the C**1**  Supplementary Table 1
Genes (6): USP9X BCAN CDKN1A ABCC4 CRHR1 MGMT

Column: 41419_2019_2200_MOESM2_ESM.docx-0-MONDO
Caption: Gene expression analysis in single cells was measured using the C**1**  Supplementary Table 1
Genes (5): EGFR BAG1 ERBB4 MET EGF
